Source: Rummagene, which extracts columns of genes from supplementary tables. Genes are given as human symbols even where the study used another organism, and not in the table's order.

Genes (6): MPO, ALDH1A2, SUGP1, CKM, CHGB, MME
Column: toxins-14-00692.nxml--Items
Caption: (p < 0.05). The results of the six selected proteins are consistent with proteomics (**Table 6**)  Proteomics data for selected DEPs of uterus proteomics in gilts from the control and ZEA3.0 treatment groups 1CKMMMEMPOALDH1A2CHGBSUGP1

Paper: PMC9610722
